Paper: PMC10689455
Gene lists read by software from the paper's tables and supplementary files (Rummagene). Names were converted to human gene symbols, whatever the organism studied; row order is not kept.

Column: 41598_2023_Article_47441.nxml--Gene
Caption: The genotype data suggested a low increased risk of BC for heterozygous NTHL1 c.**2**  Breast cancer risk association analyses from FinnGen for heterozygous pLoF variants in the candidate genesERCC6L2FANCGMAD1L1NTHL1SERPINA3USP45
Genes (6): ERCC6L2, NTHL1, USP45, MAD1L1, FANCG, SERPINA3

Column: 41598_2023_47441_MOESM2_ESM.xlsx-Supplementary_Table_S3-Supplementary_Table_S3_Breast_cancer_risk_association_analysis_with_the_additive_model_from_FinnGen
Caption: BC risk (P < 0.0012) in the other candidate genes (Table 2, Supplementary Table **S3**)  Supplementary Table S3
Genes (37): RAD54L, RNASEL, TMEM102, GPR87, BORA, ALOX15B, REC8, MPG, MTUS1, DDB2, PMS1, RECQL4, FAN1, SPHK1, POLQ, USP45, PFKM, MLH3, PRIMPOL, ERCC6, ERCC6L2, STAP2, MAD1L1, NSMCE1, FANCI, EYA2, UVSSA, CLSPN, FANCG, NTHL1, CASP4, OXR1, BABAM2, RAD18, HLTF, CEP164, SERPINA3
